Paper: PMC7668614 (part 6 of 7)
Gene lists read by software from the paper's tables and supplementary files (Rummagene). Names were converted to human gene symbols, whatever the organism studied; row order is not kept.

Column: pone.0242384.s068.xlsx-S11-Lu-435-to-1oT_Up_DN-Gene_Symbol_1
Caption: Comprehensive information for transcriptomics across all metastatic cell lines including linear fold changes relative to the primary tumors.(XLSX)  Click here for additional data file
Genes (2449): ABAT ABCA1 ABCA13 ABCA4 ABCA7 ABCB10 ABCB4 ABCC1 ABCC12 ABCC3 ABCD1 ABHD11 ABHD12B ABHD17A ABHD17C ABHD6 ABI3 ABI3BP ABLIM1 ABR ABRACL ACAA1 ACAA2 ACACB ACER1 ACOX2 ACOXL ACP3 ACSL4 ACSL5 ACSS3 ACTBL2 ACTG2 ACTR3 ACTR3C ACVR1 ACVR1C ACVR2B ADAM12 ADAM8 ADAMTS14 ADAMTS15 ADAMTS3 ADAP2 ADAT3 ADCY6 ADCY7 ADGRD1 ADGRF4 ADGRG2 ADIPOR1 ADORA2A ADRA1A ADSS1 AFAP1L2 AGFG2 AGPAT4 AGR2 AGT AGTRAP AHNAK2 AIFM1 AIFM2 AIG1 AIM2 AK1 AK4 AKAP17A AKAP7 AKAP9 AKR1B1 AKR1B10 AKR1C1 AKR1C2 AKR1C3 AKR7A2 AKR7A3 AKR7L ALDH1A2 ALDH2 ALDH3A1 ALDH3A2 ALDOA ALG13 ALG1L2 ALOX5 ALOX5AP ALPK2 AMD1 AMER1 AMH AMIGO2 AMIGO3 AMMECR1 ANAPC11 ANGEL2 ANGPTL2 ANGPTL4 ANK1 ANK2 ANKFY1 ANKH ANKIB1 ANKLE1 ANKRD29 ANKRD37 ANKRD44 ANKRD6 ANKRD7 ANKRD9 ANKS1B ANO1 ANO3 ANO6 ANXA10 ANXA11 ANXA8 ANXA8L1 AOPEP AP1S1 AP1S2 AP1S3 APCDD1L APEX2 APH1A APLN APOL6 APOOL APPL1 AQP1 ARC ARF4 ARF5 ARFGEF3 ARHGAP25 ARHGAP28 ARHGAP4 ARHGAP45 ARHGEF10L ARHGEF11 ARHGEF25 ARHGEF3 ARHGEF33 ARHGEF37 ARHGEF4 ARHGEF5 ARHGEF6 ARHGEF9 ARID1B ARL4C ARL5A ARL6IP6 ARL8A ARL8B ARMC10 ARMCX3 ARMCX4 ARMCX5 ARMCX6 ARPC1A ARPC1B ARPC4 ARPC4-TTLL3 ARPC5 ARRB2 ARSD ARSI ARSL AS3MT ASB13 ASB2 ASB4 ASMTL ASPH ATCAY ATF2 ATG4A ATG5 ATG7 ATN1 ATP10A ATP1B1 ATP2A1 ATP2B1 ATP2B4 ATP5MC3 ATP5MF ATP6AP1 ATP6V0D2 ATP6V0E1 ATP6V1C1 ATP7A ATP8A1 ATP9A ATP9B ATRN ATRX ATXN7L1 ATXN7L3B AUH AURKC AZIN1 B3GALT5 B3GNT5 B3GNT8 B4GALNT3 B4GALNT4 B4GALT3 B4GALT5 BACH2 BAGE3 BAHCC1 BAIAP2L1 BAIAP2L2 BAMBI BAZ1B BBLN BCAP31 BCAS1 BCAT1 BCL2L11 BCL3 BCORL1 BEAN1 BEND3 BEND6 BET1 BEX2 BEX3 BHLHA15 BHLHE40 BHLHE41 BIK BIN1 BLOC1S1 BMAL2 BMP1 BMP4 BMPR1B BNIP3 BOC BOLA1 BOLA2 BOLA2-SMG1P6 BOLA2B BORCS8-MEF2B BPNT2 BRCC3 BRI3 BRPF1 BRWD3 BSG BSPRY BST2 BTC BUD31 C10orf90 C11orf52 C16orf54 C1GALT1C1 C1QL1 C1QTNF1 C1R C1orf226 C1orf35 C1orf54 C2 C20orf96 C2CD4C C2orf69 C2orf76 C2orf92 C6orf118 C8orf88 C9orf152 C9orf72 CA11 CA12 CA13 CA2 CA5B CA9 CABLES2 CACNB4 CADPS2 CALCR CALHM2 CALHM3 CALHM6 CAMK1 CAMK1D CAMK2A CAMK2N1 CAMSAP3 CAMTA1 CAND1 CAND2 CAPN2 CAPN8 CAPRIN2 CAPS CAPS2 CAPZA2 CAPZB CARD19 CARD9 CARNS1 CASD1 CASP6 CASP8AP2 CASP9 CASTOR2 CATSPERE CATSPERT CAV1 CAV2 CBX5 CCDC120 CCDC122 CCDC149 CCDC150 CCDC159 CCDC167 CCDC190 CCDC22 CCDC3 CCDC74B CCDC77 CCDC88B CCDC92B CCDC93 CCL20 CCL26 CCL28 CCNC CCNE1 CCNE2 CCNQ CCR1 CCS CCSAP CD151 CD160 CD164 CD24 CD276 CD302 CD34 CD38 CD55 CD63 CD70 CD79A CD81 CD82 CD9 CD99 CD99L2 CDC25B CDC25C CDC40 CDC50A CDCA7 CDCP1 CDH1 CDH11 CDH5 CDHR3 CDIPT CDK15 CDK19 CDK20 CDK2AP1 CDK4 CDKN1B CDON CDS1 CDS2 CEL CELF4 CELSR1 CEMIP CENPI CENPW CEP162 CEP43 CERS2 CETN2 CFAP298-TCP10L CFAP300 CFAP410 CFAP54 CFAP61 CFAP69 CFAP70 CFAP96 CFD CFP CGAS CGNL1 CH25H CHAF1A CHCHD5 CHD1L CHDH CHEK2 CHFR CHI3L2 CHM CHMP4C CHN2 CHPF2 CHPT1 CHRDL1 CHRNE CHST11 CHST15 CHST6 CIART CIBAR1 CIDEC CILP2 CIMAP2 CIRSR CKAP4 CKMT1B CKS1B CLASP1 CLASP2 CLCF1 CLCN4 CLCN5 CLDN11 CLDN2 CLDN23 CLDN3 CLDN4 CLDND1 CLEC2B CLEC3B CLIC2 CLIC3 CLIP2 CLK2 CLN3 CLSTN1 CLU CMAS CMC1 CMKLR2 CMPK2 CMTM4 CNIH3 CNIH4 CNKSR1 CNN2 CNOT10 CNPY2 COBL COCH COG7 COL15A1 COL18A1 COL1A2 COL24A1 COL25A1 COL4A3 COL4A5 COL5A1 COL6A1 COL6A2 COL6A3 COL7A1 COL9A1 COLGALT2 COMMD3 COMMD5 COMTD1 COP1 COPRS CORO7-PAM16 COX14 COX5B COX6C COX7A2 COX7B COXFA4L3 CPD CPEB2 CPNE3 CPNE7 CPNE8 CPOX CPQ CPS1 CPSF4 CRABP2 CRACDL CRACR2B CREB3L1 CREB3L3 CREB3L4 CREG1 CREG2 CRLF2 CRLS1 CRMP1 CROT CRPPA CRTAM CRTAP CRTC2 CRYBG1 CSF1 CSF1R CSF2 CSF2RA CSGALNACT1 CSPG5 CSRNP2 CSRP2 CST2 CST3 CST4 CST6 CSTF2 CT83 CTAGE8 CTDSPL CTNNB1 CTNNBIP1 CTNS CTPS2 CTSB CTSD CTSL CTSS CTSZ CTXN1 CUL4B CX3CL1 CXADR CXCL10 CXCL16 CXCR6 CXXC4 CYB5R4 CYP19A1 CYP1B1 CYP27C1 CYP2E1 CYP2S1 CYP3A4 CYP3A5 CYRIA CYRIB CYTH4 DAAM2 DAG1 DAPK1 DAPK2 DARS1 DAZAP2 DBI DCAF6 DCBLD1 DDIT4 DDOST DDX11 DDX23 DDX51 DDX60 DECR1 DECR2 DEGS1 DENND2B DENND2D DENND3 DENND4B DENND5B DFFA DGKI DGLUCY DHRS3 DHRSX DHX37 DHX58 DIAPH2 DIP2B DIRAS1 DLX1 DMPK DMTN DNAAF11 DNAH1 DNAH10 DNAH11 DNAH12 DNAH2 DNAH5 DNAI4 DNAJC16 DNAJC22 DNAJC25-GNG10 DNAJC30 DNM1L DOCK11 DOCK2 DOK4 DPCD DPH1 DPM3 DPP4 DPP9 DPY19L4 DPYSL3 DRC10 DRC8 DRP2 DSG3 DSTN DSTYK DTL DTX3 DUOX1 DUOX2 DUOXA1 DUSP23 DUSP28 DYNC1I1 DYNC2I1 DYNLRB2 DYNLT1 E2F2 E2F5 EBF4 EBP ECE1 ECHDC1 ECHDC2 ECHDC3 EDA EDEM1 EDEM3 EDN2 EDNRA EEF1A2 EEIG1 EEPD1 EFCAB6 EFHC2 EFHD1 EFHD2 EFNB1 EFNB2 EFNB3 EGF EGLN3 EID3 EIF2AK3 EIF4E3 EIF4G3 ELAPOR1 ELAPOR2 ELF3 ELF4 ELFN2 ELOB ELOVL7 EMC1 EMC3 EMD EMP2 ENO2 ENO4 ENOX2 ENPP1 ENPP3 ENSA ENTPD3 EOLA1 EOLA2 EP400 EPAS1 EPB41L4B EPGN EPHA2 EPHA3 EPHA4 EPHB2 EPHB4 EPHB6 EPHX1 EPS8 ERCC3 ERMP1 ERV3-1 ERV3-1-ZNF117 ERVMER34-1 ESPN ESYT2 ETNK1 ETV1 EVA1B EVC EXOSC10 EXOSC7 EYA1 EYA4 EZR F11R F2R F2RL1 F3 F8 F8A1 FAAH2 FABP3 FABP6 FAH FAM110B FAM117B FAM120C FAM133B FAM13C FAM156A FAM156B FAM171B FAM174B FAM174C FAM184A FAM185A FAM199X FAM20A FAM20C FAM219A FAM229A FAM229B FAM234B FAM241A FAM241B FAM3A FAM43A FAM47E FAM47E-STBD1 FAM50A FAM53B FANCB FANK1 FAP FAT4 FAXDC2 FBLN7 FBRSL1 FBXL13 FBXL19 FBXL4 FBXO30 FBXO42 FBXO46 FBXO5 FBXO6 FCGR2C FCSK FERRY3 FGD1 FGFRL1 FHAD1 FHDC1 FHIT FHOD3 FIRRM FIS1 FLAD1 FLG FLI1 FLNA FLNB FLRT1 FLRT2 FLRT3 FLT4 FLVCR1 FLVCR2 FLYWCH2 FMO3 FMO4 FMR1 FN1 FNTB FOXD4L1 FOXD4L4 FOXJ2 FOXP2 FOXP4 FOXQ1 FPR1 FPR3 FSAF1 FSCN2 FSIP2 FSTL3 FUCA2 FUNDC2 FUS FUT2 FZD1 FZD6 G6PD GAA GAB3 GABARAPL1 GABBR1 GABPB2 GABRA3 GABRE GAD1 GALNS GALNT10 GALNT12 GALNT2 GALNT3 GALNT5 GALNT6 GAREM2 GAS6 GAS7 GATA3 GATA6 GATAD1 GBGT1 GBP1 GBP6 GCLM GCNT3 GCOM1 GDF5 GDPD3 GEM GEMIN8 GFPT2 GGT1 GIGYF1 GIMAP8 GINM1 GIP GJA1 GJB2 GJC1 GJC2 GLA GLB1 GLB1L2 GLDN GLI2 GLMP GLTPD2 GLUL GNAO1 GNG2 GNGT2 GNPDA2 GNS GOLGA3 GOLGA6L10 GOLGA7B GOLGA8J GOLGA8K GOLM1 GOLT1B GPA33 GPAA1 GPC1 GPCPD1 GPD2 GPHRB GPI GPNMB GPR143 GPR146 GPR153 GPR157 GPR161 GPR173 GPR35 GPR37 GPR62 GPR68 GPRASP3 GPRC5B GPRC5C GPRIN2 GPT2 GPX4 GPX7 GRAMD4 GRAP2 GRB10 GRHL3 GRIA4 GRIK4 GRIN2A GRINA GRM6 GRPR GRTP1 GSDMB GSN GSR GSTCD GSTT2 GTF2I GTF2IRD1 GTF2IRD2B GTF3C1 GTPBP6 GUK1 GXYLT1 H2AJ H3C1 H4C11 H4C2 HADH HAPLN3 HAUS7 HCCS HCFC1 HCN2 HCN3 HDAC1 HDAC11 HDAC2 HDDC2 HDGF HEBP2 HEG1 HEMK1 HENMT1 HERC5 HERC6 HES1 HEY1 HFE HFM1 HIGD1A HILPDA HINT3 HIP1 HIP1R HIVEP3 HKDC1 HMGB3 HMGN3 HMGN5 HNF4G HNRNPH2 HOMEZ HOXA13 HOXB4 HPGD HPRT1 HS3ST5 HS6ST1 HS6ST2 HSD17B10 HSD17B11 HSD17B3 HSD3B7 HSFX1 HSPA12B HSPB1 HSPB8 HSPD1 HSPE1 HTR1D HTRA1 HTRA3 HUWE1 HVCN1 HYAL2 HYAL4 IAPP ICOSLG ID1 ID2 IDH3G IDO1 IDS IER5 IER5L IFFO2 IFI27 IFI44 IFI44L IFIH1 IFIT1 IFIT2 IFIT3 IFITM10 IFNGR2 IFNLR1 IFT22 IFT27 IGDCC4 IGF2R IGFBP6 IKBKG IL13RA1 IL17RC IL18BP IL1B IL20RA IL20RB IL22RA1 IL36R IL4R ILDR2 IMMP1L IMMP2L IMPA1 IMPDH1 ING4 INHBB INPP1 INSIG2 INSR INSYN2A INTS3 INTS6L INTS8 IP6K1 IPCEF1 IQCE IQCK IQSEC1 IQSEC2 IRAG1 IRAK1BP1 IRAK2 IRAK3 IRF1 IRF2BP2 IRF5 IRS1 IRX1 IRX3 IRX5 ISG15 ISG20 ISM1 ITFG1 ITFG2 ITGAE ITGAM ITGAV ITGB4 ITGB5 ITGB7 ITIH4 ITPR1 JAG1 JAKMIP1 JCAD JDP2 JOSD2 JTB JUP KANK1 KAZN KCNA7 KCND1 KCNF1 KCNJ15 KCNJ8 KCNK1 KCNN1 KCNQ4 KCNQ5 KCNS3 KCTD13 KCTD6 KDM3A KDM4B KDM5C KIAA0040 KIAA0319 KIAA0319L KIAA0408 KIAA1143 KIAA1549 KIAA2013 KIF16B KIF21A KIF26B KIF7 KIRREL1 KLF10 KLF2 KLF4 KLF8 KLHDC7B KLHDC9 KLHL3 KLHL32 KLHL4 KLHL5 KLKB1 KLRC2 KLRC3 KLRC4 KLRK1 KMT2D KMT2E KMT5C KNDC1 KPNA7 KRABD5 KRAS KRIT1 KRT23 KRT7 KRT80 KRT81 KRT86 KRTCAP2 KYNU LAGE3 LAIR2 LAMA3 LAMA4 LAMA5 LAMB1 LAMC1 LAMC2 LAMP2 LAMTOR3 LAMTOR4 LAPTM4B LAPTM5 LAS1L LAT LBH LCMT1 LCN2 LCT LEKR1 LFNG LGALS3 LGALS8 LGR5 LHFPL4 LHX6 LIFR LIMD1 LIME1 LIMK1 LIMS1 LIMS2 LIN9 LITAF LMAN2L LMBR1L LMBRD1 LMCD1 LMNA LMTK2 LNPK LOC102724594 LOC110384692 LONP1 LONRF2 LOXL4 LPAR2 LPAR4 LPCAT1 LPCAT2 LPGAT1 LPIN3 LRCH4 LRGUK LRMDA LRP1 LRP11 LRP12 LRP2 LRP3 LRP5 LRRC56 LRRC61 LRRC66 LRRC69 LRRCC1 LRRN1 LRWD1 LSM3 LSM8 LTAP1 LTBP3 LTBR LURAP1 LVRN LY6G5C LYRM2 LYSMD1 LYST MAD2L2 MAEL MAFB MAGEA6 MAGED1 MAGED2 MAGED4 MAGED4B MAGEE1 MAGI1 MAGIX MAGOHB MAGT1 MAIP1 MAL2 MALL MAMLD1 MAN1A1 MANBA MANEA MAOB MAP1LC3A MAP2K4 MAP3K14 MAP3K2 MAP3K5 MAP3K7 MAP3K8 MAP3K9 MAP4K4 MAP7 MAPK10 MAPK8IP3 MAPKAPK3 MARCKS MARCKSL1 MASP1 MAZ MB MBD3 MBD5 MBD6 MBP MCM6 MCM7 MCOLN3 MCTP2 MCTS1 MDFIC MDH2 MDK MDN1 ME1 MECP2 MECR MEF2D MEGF6 MEGF8 MEGF9 MELTF MERTK MET METAP1D METTL18 MEX3D MFAP4 MFN2 MFNG MFSD12 MFSD6 MGAM2 MGARP MGAT4A MGMT MGST1 MGST3 MICOS10 MID1 MID2 MIF MIGA2 MISP MKX MLH1 MLPH MLXIP MLXIPL MMD MMP16 MMP17 MMP2 MMP23B MMS22L MOB3A MOB3B MOB4 MOBP MORC4 MORF4L2 MOSPD2 MOXD1 MPC2 MPZL1 MR1 MRAS MROH6 MRPL18 MRPL24 MRPS26 MRPS35 MRTO4 MSRB2 MTDH MTERF1 MTERF2 MTERF3 MTFR2 MTLN MTM1 MTMR1 MTR MTRES1 MTUS1 MTX1 MUC1 MUC15 MUC2 MUC4 MUC5AC MUC5B MUL1 MUSTN1 MVB12B MVP MX2 MXI1 MXRA8 MYBL2 MYD88 MYDGF MYL6 MYL9 MYO15B MYO1F MYO7A MYOM3 MZT2B NAA10 NAALADL2 NABP2 NACAD NACC2 NADSYN1 NALCN NAPEPLD NAPSA NAXE NBDY NBEAL2 NBL1 NBPF11 NBPF3 NCK2 NCKAP1 NCS1 NCSTN NDRG1 NDUFA1 NDUFA5 NDUFA8 NDUFAF4 NDUFAF6 NDUFB3 NEBL NECTIN2 NEDD8-MDP1 NEK4 NEK6 NEMP1 NENF NES NEXMIF NFAM1 NFATC1 NFE2L2 NHERF2 NHLH1 NHS NHSL1 NHSL2 NHSL3 NICOL1 NIF3L1 NINJ2 NIPAL2 NIPSNAP3B NISCH NKAIN1 NKAP NKD1 NKRF NKX2-5 NLRP2 NME5 NMI NMNAT2 NMNAT3 NOC4L NOS1AP NOSTRIN NOX5 NOXA1 NPAS1 NPAS3 NPC2 NPEPL1 NPFF NPFFR2 NPIPA2 NPIPA5 NPIPB11 NPIPB12 NPIPB13 NPIPB2 NPR2 NPR3 NPRL2 NPTN NR1D2 NR2C2 NR4A3 NRP1 NSFL1C NSMCE1 NT5C2 NT5DC1 NTN4 NTPCR NTRK2 NTSR1 NUAK1 NUDT1 NUDT18 NUDT9 NUP210 NUP62CL NUPR1 NXF3 NXN NXT2 OAS1 OAS2 OASL OAZ1 OCRL ODR4 OLFML2A OPRK1 OR7E24 ORC2 ORC3 ORC5 ORC6 ORMDL1 OS9 OSGEPL1 OSR1 OSTM1 OTOGL OTUB2 OTUD3 OTUD5 OTUD6A OTULINL OVGP1 OXTR P2RY2 P2RY6 P4HA2 PABIR2 PABIR3 PADI1 PAG1 PAGE5 PALM PAM16 PAN2 PANX2 PAPPA2 PAQR6 PARP14 PARPBP PAX5 PAX6 PAX8 PAX9 PBDC1 PBX1 PBXIP1 PC PCBD1 PCBP3 PCDH17 PCDH7 PCDHA9 PCDHGA2 PCDHGC5 PCNA PDAP1 PDE10A PDE12 PDE7A PDGFRB PDK1 PDK3 PDK4 PDLIM1 PDLIM4 PDP1 PDSS2 PDZD7 PDZK1 PECAM1 PELI2 PERP PET100 PET117 PEX19 PEX3 PEX7 PFDN5 PFKFB4 PFKP PGAP1 PGAP3 PGD PGK1 PGR PGRMC1 PHETA2 PHF10 PHF2 PHF8 PHGDH PHIP PHKA1 PHKB PHLDA3 PHOSPHO1 PI3 PIAS3 PIGA PIGC PIGG PIGN PIK3C2B PILRB PIM2 PINK1 PIP5K1C PIP5KL1 PIR PITPNM3 PITX1 PITX2 PKIB PLA2G4B PLA2G6 PLA2R1 PLAAT4 PLAU PLBD1 PLBD2 PLCB1 PLCE1 PLCG2 PLCH1 PLCL2 PLD5 PLEKHA3 PLEKHA6 PLEKHA7 PLEKHF2 PLEKHG4B PLEKHG6 PLEKHH3 PLEKHO1 PLG PLGLB2 PLOD1 PLOD3 PLP2 PLPP2 PLPP4 PLPP7 PLS3 PLXNA1 PLXNA3 PLXNA4 PLXNB3 PLXND1 PMAIP1 PMEPA1 PMF1-BGLAP PMPCB PNPLA4 POC1A PODXL POLE POLN POLR2J POM121C POMZP3 PON2 PON3 POP1 POPDC1 POPDC3 POR POU5F1 POU6F1 PPARG PPFIA4 PPHLN1 PPIAL4G PPIC PPIL6 PPL PPM1H PPP1R16A PPP1R1C PPP1R36 PPP1R3C PPP1R3F PPP1R9A PPP2R3B PPP4C PQBP1 PRAG1 PRCC PRDM12 PRDM16 PRDM6 PRDX6 PREP PRH1 PRICKLE1 PRICKLE2 PRICKLE3 PRKAA2 PRKRIP1 PRKX PRMT2IP PROM2 PRPS1 PRR19 PRR22 PRR5L PRRX1 PRSS2 PRSS22 PRSS23 PRSS53 PSAP PSD PSG1 PSG2 PSG7 PSG9 PSKH1 PSMB4 PSMD10 PSMD14 PSMD4 PTCD1 PTCH2 PTDSS1 PTGER2 PTGES3 PTHLH PTK2B PTMS PTP4A3 PTPN4 PTPN6 PTPRA PTPRH PTPRJ PTPRK PTPRU PUDP PUS1 PVRIG PWWP2B PXK PXMP4 PYCR2 PYGO2 PYM1 PYY QSOX2 R3HDM1 R3HDM2 RAB17 RAB21 RAB27B RAB37 RAB40A RAB5B RAB9A RAB9B RABL2A RAD18 RAD54B RAD54L RAD54L2 RADX RAET1E RAET1G RALGAPA2 RALGDS RALGPS2 RAP2C RAPGEF1 RAPGEF4 RARG RARRES2 RASGEF1B RASGRF2 RASGRP4 RASL10A RASSF1 RASSF9 RBBP7 RBIS RBM41 RBM47 RBM5 RBM6 RBMX2 RBP1 RCC2 RCL1 RCSD1 RDH10 RDH5 REC8 RECQL4 REP15 REPS1 REPS2 RFC2 RFC5 RFT1 RGL1 RGPD1 RGPD3 RGPD8 RGS22 RHBDD2 RHBDL2 RHEBL1 RHOB RHOD RHOF RHOU RIDA RIN2 RIPK2 RIPOR3 RNASE4 RNASET2 RND1 RNF112 RNF113A RNF115 RNF122 RNF128 RNF149 RNF175 RNF181 RNF43 RNPEP ROR1 RORB RPH3AL RPL29 RPL30 RPL32 RPL36A RPL36A-HNRNPH2 RPL39 RPL41 RPP14 RPS6KA2 RPS6KC1 RRAD RRAGD RSAD2 RSPH3 RSPH4A RSPH9 RTL3 RTL6 RTL8A RTL8B RTL8C RTL9 RTP4 RUNX2 RXRA RYR3 S100A10 S100A11 S100A2 S100A3 S100A4 S100A5 S100A6 S100P SAA1 SAA2 SACK1H SACM1L SAMTOR SAPCD1 SARM1 SARNP SBK3 SBNO2 SBSPON SCAP SCARA3 SCARB1 SCN1B SCN2A SCN3A SCNN1A SCP2 SCRN3 SCUBE2 SCX SDC2 SDHAF3 SDHAF4 SDSL SEC22C SEC61A2 SECTM1 SEL1L3 SELENBP1 SELENOK SELENOO SELENOP SELL SEM1 SEMA4B SEMA4D SEMA6B SERAC1 SERINC2 SERPINA3 SERPINB4 SERPINF1 SERTAD4 SESN1 SESTD1 SETD1B SETMAR SF3B5 SFRP1 SFT2D1 SFT2D2 SGCB SGCZ SGMS2 SGO1 SGPP2 SGSM2 SH2D3A SH3BGRL SH3BGRL2 SH3PXD2A SH3RF3 SHANK2 SHANK3 SHARPIN SHB SHC2 SHISA3 SHISA4 SHISAL1 SHLD1 SHPRH SHROOM1 SHROOM2 SHROOM4 SIK1 SIRPA SIX2 SLAMF7 SLC10A4 SLC11A2 SLC12A7 SLC12A8 SLC12A9 SLC14A1 SLC15A1 SLC15A3 SLC15A4 SLC16A2 SLC17A5 SLC19A2 SLC1A1 SLC1A3 SLC1A7 SLC20A1 SLC22A3 SLC25A13 SLC25A14 SLC25A21 SLC25A40 SLC25A43 SLC25A5 SLC25A6 SLC26A6 SLC29A3 SLC2A10 SLC2A13 SLC2A14 SLC2A8 SLC31A2 SLC35A2 SLC35B4 SLC35F3 SLC35F5 SLC38A4 SLC38A5 SLC38A6 SLC39A10 SLC39A11 SLC44A3 SLC45A3 SLC47A1 SLC4A11 SLC4A2 SLC5A11 SLC5A5 SLC66A1 SLC67A2 SLC68A1 SLC6A14 SLC6A16 SLC6A8 SLC7A14 SLC7A7 SLC9A6 SLC9A7 SLCO3A1 SLCO5A1 SLFN13 SLITRK3 SLITRK5 SMAD6 SMAD7 SMAGP SMC1A SMG5 SMIM10L2A SMIM14 SMIM17 SMIM20 SMKR1 SMPDL3A SMPDL3B SMUG1 SMURF1 SNAP25 SNAP91 SNCG SNED1 SNORC SNRPB SNRPF SNTA1 SNTB1 SNX16 SNX27 SNX3 SNX9 SOD3 SORBS2 SORCS2 SORL1 SOST SOX13 SOX4 SP5 SPACDR SPAG17 SPARC SPATA17 SPATA7 SPATA9 SPATS2L SPCS1 SPDYE11 SPDYE18 SPEN SPIN2B SPIN4 SPINK1 SPINT1 SPINT2 SPMAP2L SPNS1 SPNS2 SPOCK3 SPPL2B SPRY1 SPSB1 SPTLC3 SPTSSB SRC SRM SRP9 SRPK2 SRPK3 SRPX SRXN1 SSBP2 SSR2 SSR4 ST14 ST6GALNAC6 ST8SIA1 ST8SIA5 ST8SIA6 STAB1 STAG2 STARD8 STBD1 STC2 STEAP3 STEAP4 STEEP1 STIMATE STIMATE-MUSTN1 STK31 STK32A STK38L STK39 STMP1 STON1 STON2 STRA6 STRADB STS STT3B STX1A STX4 STYK1 STYXL1 SUMF1 SUN1 SUN2 SUPT20HL2 SUSD2 SUSD3 SVIL SWI5 SYAP1 SYBU SYCE1L SYNJ2 SYPL1 SYT12 SYT13 SYT17 SYTL2 SZRD1 TACC2 TADA1 TAF9B TAGLN2 TAOK2 TAPBPL TARBP1 TAS2R20 TAS2R5 TATDN2 TBC1D10B TBC1D16 TBC1D3L TBC1D8 TBC1D8B TBCK TBL2 TBX15 TBXAS1 TCAF1 TCAF2 TCAIM TCEAL1 TCEAL3 TCEAL4 TCEAL8 TCEAL9 TCF3 TCF7L1 TCTN1 TDRD5 TEAD2 TEK TENT5A TES TET1 TET2 TEX264 TFEB TFF1 TFF2 TFF3 TFPI TGFA TGFB2 TGFBR1 TGFBR2 TGFBR3 TGM4 THAP5 THBS3 THOC2 THOP1 TIAM2 TICAM2 TIGD3 TIGD5 TIMM17B TIMM8A TIMP3 TIMP4 TIPE3 TKT TLCD4 TLE3 TLK1 TLR5 TLR7 TM4SF18 TM7SF3 TMA7 TMBIM4 TMBIM6 TMC5 TMCO1 TMCO4 TMEM115 TMEM117 TMEM119 TMEM131 TMEM139 TMEM158 TMEM163 TMEM164 TMEM165 TMEM177 TMEM181 TMEM183A TMEM184A TMEM200B TMEM201 TMEM219 TMEM221 TMEM232 TMEM234 TMEM237 TMEM242 TMEM248 TMEM250 TMEM259 TMEM37 TMEM38B TMEM42 TMEM43 TMEM44 TMEM45A TMEM51 TMEM54 TMEM64 TMEM67 TMEM86B TMEM87B TMEM9 TMEM91 TMLHE TMSB15B TMSB4X TMT1A TMTC1 TMTC2 TNF TNFAIP2 TNFRSF12A TNFRSF19 TNFSF10 TNFSF13B TNFSF4 TNIK TNNT1 TNRC18 TNRC6A TNS4 TNXB TOGARAM2 TOR3A TOX2 TP53INP1 TPBG TPCN1 TPD52L1 TPI1 TPM2 TPPP3 TPRG1 TPST1 TPST2 TRAF5 TRAFD1 TRAIP TRAK1 TRANK1 TRAPPC14 TRAPPC2 TRERF1 TRIM29 TRIM4 TRIM63 TRIM73 TRIQK TRMT2B TRNAU1AP TROAP TRPV3 TRRAP TRUB1 TSC22D1 TSC22D3 TSC22D4 TSEN15 TSFM TSHZ1 TSKU TSNAXIP1 TSPAN15 TSPAN6 TSPAN8 TSPOAP1 TSR2 TSTD1 TSTD3P TTC13 TTC22 TTC36 TTC39A TTC7A TTC9 TTK TTLL2 TUBA1B TUFT1 TWF1 TXLNG TXNRD1 TYRO3 TYW1B TYW5 UBALD1 UBAP1L UBE2A UBE2Q1 UBE2T UBE4B UBIAD1 UBL4A UBP1 UBQLN2 UBXN4 UCK2 UCN2 UFC1 UGGT1 ULK1 UPF3B UQCC5 UQCR11 UQCRB UROS USF1 USP18 USP21 USP48 UST UTP14A UXS1 VAMP7 VANGL1 VBP1 VCAM1 VCF2 VCL VEGFA VGLL2 VHL VIRMA VKORC1 VKORC1L1 VLDLR VMA21 VMA22 VMAC VN1R2 VPS13D VPS29 VPS37D VPS53 VPS72 VSIG1 VSIG10 VSIG10L VSTM2L VSX1 VWA2 VWA5A WASL WBP11 WBP1L WDR44 WDR45 WDR72 WDR82 WDSUB1 WDTC1 WFDC10B WFDC3 WIPF1 WIPF3 WNK3 WNT10B WNT7B WNT9A WTAP WWC3 WWP1 XAF1 XAGE1A XAGE1B XIAP XIRP2 XPNPEP1 XXYLT1 YAF2 YEATS4 YIPF6 ZBED1 ZBED8L ZBTB10 ZBTB32 ZBTB33 ZBTB42 ZBTB7B ZC3H11B ZC3H11D ZC3H12A ZC3H12B ZC3H12D ZC3HAV1 ZC4H2 ZCCHC12 ZCWPW1 ZDHHC11 ZDHHC11B ZDHHC14 ZDHHC3 ZDHHC9 ZFAND1 ZFP42 ZFYVE28 ZG16B ZGLP1 ZGRF1 ZKSCAN1 ZMIZ1 ZMYND19 ZNF107 ZNF117 ZNF133 ZNF138 ZNF169 ZNF219 ZNF251 ZNF254 ZNF273 ZNF275 ZNF334 ZNF358 ZNF362 ZNF382 ZNF385B ZNF415 ZNF428 ZNF43 ZNF445 ZNF449 ZNF467 ZNF471 ZNF474 ZNF513 ZNF525 ZNF547 ZNF558 ZNF605 ZNF630 ZNF677 ZNF680 ZNF703 ZNF704 ZNF706 ZNF714 ZNF736 ZNF75D ZNF77 ZNF84 ZNF92 ZNF93 ZNHIT1 ZNRF1 ZP3 ZRANB3 ZRSR2 ZSCAN25 ZXDA ZXDB ZYX

Column: pone.0242384.s071.xlsx-S14-Li-435-to-1oT-435_Up_DN-Gene_Symbol
Genes (249): A1BG ABCA3 ACADVL ACYP1 ACYP2 AFP AGRN AHSG ALB ALKBH6 AMOT ANTXR1 ANXA7 AP1B1 APOD ARFGEF3 ARSA ASAP1 ATP6AP1 B3GAT3 BAIAP2L2 BCAM BCAP31 BCL2L13 BCL6 BNIP3 BRPF1 BTBD10 CADM4 CAVIN1 CAVIN3 CBFA2T2 CCNL1 CD58 CD59 CD74 CDC42SE2 CDK20 CDV3 CEP135 CEP152 CERS5 CFAP100 CHCHD10 CHD3 CLOCK CLTA CLTB CROCC CRYAB CTBS CTSB CYBC1 CYCS CZIB DCAF16 DHRS2 DIP2C DNASE2 DPP7 DSG2 E2F4 EIF2B4 EIF4G1 EIF4H ELL2 ENSA EPN1 ERO1A EVI5L F2 FAM133A FAM168A FAM241A FAS FCF1 FHIT FLNB FOXA2 FTH1 G3BP2 GAA GAGE7 GC GFM2 GGA3 GGH GLS GLUL GM2A GNS GPATCH1 GPNMB GPR158 GSN H2AC19 H2AC6 H3C7 HIF1A HLA-DRA HLA-DRB5 HMGN2 HMGN4 HNRNPD HSPB1 HSPH1 HTRA1 HYOU1 IDS IFI30 IGF1R IGF2BP1 ING1 INIP IRGQ IST1 ITGA1 ITIH4 JPT1 KAT2B KDM4B KDM4C KHNYN KIAA0513 KIF2B KNG1 KRT8 KYAT1 L1CAM LGALS3 LGMN LIPA LMBR1 LMNA LRRFIP1 LTF MANBA MBD4 MFSD12 MIS18A MLX MST1R MT-ATP6 MTERF3 MYBL1 NBDY NCF2 NDRG1 NFATC2 NIN NOC4L NOD1 NOLC1 NQO1 NRDE2 PAGE2B PCLO PCYOX1 PDIA4 PEF1 PHLDB2 PIAS1 PIKFYVE PITPNC1 PLA2G4A PLCH1 PLG PLIN2 PLIN3 PNPLA2 POMK PRCP PREX1 PROCR PRPF39 PTGR2 RAB43 RAB5IF RABL3 RALY RAMAC REEP3 RIN3 RMDN3 RPS6KB1 RRAS2 SAP30L SCARB2 SDC2 SDC4 SEL1L SEMA3C SERPINE2 SHISA2 SIAE SLC30A5 SLC43A1 SLC5A4 SNRNP35 SNRPB2 SNX1 SORBS2 SPANXA2 SPARC SPP1 SPTAN1 SPTBN1 SS18L1 SSBP2 SSBP3 SSBP4 STON2 SYNM SYP SZRD1 TADA1 TAF8 TANGO6 TBC1D8 TCAF2 TEKT4 TF TFG TFPI TMED1 TMEM179B TMEM205 TMEM68 TMEM9B TNIK TRAM1 TSPAN13 TYR UNC119B UNC93B1 UPRT USP3 VGF VIPR1 VKORC1 VN1R5 VWA5A ZC3HAV1L ZCCHC14 ZCCHC4 ZFAT ZMYM1 ZNF691 ZNF717

Column: pone.0242384.s071.xlsx-S14-Li-435-to-1oT-435_Up_DN-Gene_Symbol_1
Genes (796): ABCF3 ABHD10 ABHD15 ABHD17B ABHD3 ABLIM1 ACP1 ACTN1 ACTR6 ADAMTS1 ADGRF5 ADK ADPRS ADSL AEBP2 AFF1 AHCY AIP AK2 AKR1A1 AKR1B1 AKT1S1 ALDH2 ALG13 ALKBH1 ANKRD40 ANP32A ANP32B ANP32E ANXA1 ANXA2 ANXA3 ANXA4 ANXA5 ANXA6 AP1G2 AP2S1 AP3S1 AP4B1 APEX2 APOA1 APOB APOE APRT ARHGAP1 ARHGAP10 ARHGAP12 ARHGAP24 ARHGEF11 ARID4A ARMC1 ARMC6 ARNT ARPC2 ARPC3 ARPC4 ASPHD1 ATAD1 ATG2B ATG3 ATP5F1C ATP5PB ATP5PD ATP6V0D1 ATP6V1C1 ATP6V1E1 ATP6V1G1 ATP7B ATXN10 AXIN1 AXL B4GALT3 BAG2 BANF1 BCCIP BCL7A BCL9 BLTP1 BLTP3A BNIP2 BNIP3L BOD1 BOLA2 BRCC3 BRI3BP BTF3 BZW1 BZW2 C19orf33 C1GALT1 C2CD5 C5orf15 CADPS2 CALM2 CALML5 CAPG CARNMT1 CASP6 CBFB CBR3 CCDC117 CCDC186 CCK CCN2 CCT2 CCT3 CCT4 CCT5 CCT6A CCT7 CCZ1 CDA CDC42SE1 CDC45 CDCP1 CDH11 CDK5 CDK6 CENPI CENPV CEP72 CFAP20 CFAP298-TCP10L CFL1 CHCHD3 CHMP1A CHMP5 CHP1 CIC CIP2A CISD2 CKS1B CLEC16A CLIC4 CLPB CMC2 CMPK1 CNPY4 CNTROB COG8 COL12A1 COL13A1 COL1A1 COMT COMTD1 COPG1 COPS2 COPS3 COPS8 COPZ1 COQ6 COX4I1 COX5A COX7A2 COXFA4 CRIM1 CRNKL1 CRYZL1 CS CSE1L CSF2RA CSGALNACT2 CST1 CTBP1 CTNNAL1 CTNNBL1 CUL1 CUL5 CWC25 CYBA CYC1 CYP51A1 CYRIB DAP3 DARS1 DBI DCAF15 DCK DCTN3 DCUN1D1 DCUN1D3 DDAH1 DDAH2 DDRGK1 DDX11 DHRS7 DKK1 DMAC2 DNAAF5 DNAJC17 DNAJC21 DNAJC3 DNM1L DNM2 DONSON DPP8 DPYD DPYSL5 DR1 DSG1 DSP DSTN DTWD1 DTWD2 DTYMK DUSP11 DUT DXO DYNC2I1 ECHDC1 ECHS1 EDIL3 EEF1A2 EEF1B2 EEF1E1 EFHD2 EIF1 EIF2AK3 EIF2B1 EIF2S1 EIF3E EIF3K EIF3L EIF4A1 EIF4A3 ELMO2 ENDOG ENO1 EPHA2 EPHB2 EPS8L2 ERH ERP29 ERP44 ESCO2 EXOC8 EXOSC5 EXOSC7 F2RL1 FABP5 FADS3 FAHD1 FAM111B FAM50A FAR1 FARSA FASTKD2 FASTKD4 FBP1 FBXO11 FDPS FEM1A FERMT1 FGA FGB FGD6 FHOD3 FIS1 FITM2 FKBPL FLG FLG2 FLNB FLNC FMNL1 FRMD6 FSCN1 FYN GALE GALNT5 GCLM GDI2 GEMIN4 GGT1 GIPC1 GLRX3 GMFB GNA11 GNA13 GNAI2 GNAI3 GNG12 GNPAT GOLPH3 GPM6B GPS1 GPX8 GSS GSTK1 GSTM3 GSTO1 GSTP1 GSTT1 GSTT2 GTF3C3 H1-2 H4C1 HARS1 HARS2 HASPIN HAT1 HAUS7 HBA2 HDAC4 HEATR1 HELLS HERC6 HMGCS1 HNMT HRNR HSBP1 HSPE1-MOB4 HYI HYLS1 IBTK IFIT5 IGF2 IL18 IMP4 INTS11 INTS8 IPO4 IPO5 IPO7 IPO9 IQGAP3 IQSEC1 IRAK2 IRS1 ISCA2 ISY1-RAB43 ISYNA1 ITGB4 JUP KANSL2 KAT5 KCTD12 KDM2B KDM6A KIFBP KPNA1 KPNA6 KPNB1 KPRP KRT1 KRT10 KRT13 KRT14 KRT16 KRT17 KRT2 KRT5 KRT6A KRT6B KRT7 KRT77 KRT78 KRT80 KRT81 KRT9 LAMB3 LAMC2 LANCL2 LCOR LGALS7 LIMCH1 LIMD1 LIN37 LRP10 LRPPRC LRRC1 LRRC8C LRRFIP1 LSM12 LSM2 LTBP1 LTBR LYZ MAD1L1 MAGOHB MANF MAPK14 MAPRE3 MCAT MED12L MED19 MED20 MED4 METAP2 MFN2 MICAL2 MIF MIPEP MIS18BP1 MMS19 MNT MOCS2 MROH1 MRPL10 MRPL12 MRPL17 MRPL44 MRPS22 MRPS26 MRPS27 MRS2 MSL1 MT-ND5 MT1E MT2A MTF1 MTNAP1 MTRFR MTX2 MYC MYL6 MYO9B NAA25 NAA35 NAA50 NABP1 NAPA NARS1 NAV3 NCAPG2 NCAPH NCBP2 NCDN NCKAP1 NCOA4 NDUFA10 NDUFA5 NDUFA8 NDUFAB1 NDUFC2-KCTD14 NDUFS3 NDUFS8 NEIL2 NELFB NEO1 NET1 NEXN NFRKB NFX1 NHERF2 NHP2 NIBAN1 NIBAN3 NIPSNAP2 NIPSNAP3A NLN NME1-NME2 NNMT NOG NOPCHAP1 NPM1 NR2F2 NSD2 NSD3 NSDHL NSL1 NUB1 NUCKS1 NUDC NUP85 NUP93 NVL NXNL1 OAT OFD1 OR6C65 ORC4 OTUB1 OXA1L P4HB PARP2 PCDHGC3 PCGF5 PCLAF PDCD2 PDCD5 PDE6D PEA15 PFDN1 PFDN2 PFDN5 PFDN6 PGAM1 PHB1 PHC3 PHKB PHRF1 PHYHD1 PJA1 PKP2 PLAU PLEC PLEKHA5 PLEKHG1 PLS3 PMVK PODXL POLE POLE2 POLE3 POLR1D POLR2C POLR2I POLR3C POP4 POR PPFIBP1 PPL PPP1CA PPP1CC PPP1R7 PPP2R1A PPP2R5A PPP2R5E PPP4C PRDX1 PRDX6 PRIM1 PRKACA PRKACB PRKAG1 PRKCZ PRMT1 PRPS1 PRPS2 PRPSAP1 PRR11 PSMA1 PSMA7 PSMB2 PSMC3 PSMC4 PSMC5 PSMC6 PSMD10 PSMD11 PSMD12 PSMD13 PSMD6 PSME1 PSME3 PSMF1 PTMS PTX3 PYCR2 PYGB PYGL QSER1 RAB11B RAB18 RAB38 RAB3IL1 RAB5A RAB5B RAB5C RAB6A RABGGTA RALB RANBP6 RANGAP1 RAP1GDS1 RBBP9 RBM38 RBM45 RBMS2 RCHY1 RCN2 RDH13 REEP5 RENBP RERE REXO2 RFC3 RFC5 RGS10 RILPL1 RIMOC1 RINT1 RLF RMC1 RMI1 RNF146 ROR1 RPA3 RPE RPL10A RPL13A RPL38 RPL7 RPL7L1 RPL9 RPLP0 RPS13 RPS15A RPS17 RPS3 RPS5 RRAGA RRM2 RTRAF RUNX1 RUVBL2 S100A10 S100A13 S100A4 S100A6 S100A7 S100A8 S100A9 S100B SAAL1 SAFB SAMD9L SAR1A SAR1B SBDS SBSN SCCPDH SCFD1 SCO2 SCRN3 SDHAF3 SEC22B SELENOK SEMA7A SENP6 SET SETD1A SF3B6 SFN SGMS2 SH2B1 SH2D4A SH3BP5L SIMC1 SKI SKIC3 SKP1 SLC16A3 SLC16A7 SLC19A1 SLC29A1 SLC31A1 SLC38A1 SLC41A3 SLC7A11 SMURF2 SMYD3 SNAP29 SNRPA1 SNRPD3 SNRPE SNRPF SNRPG SNX12 SNX5 SNX6 SPAG8 SPEG SPIN2A SPINT2 SPR SPRYD4 SPRYD7 SRP9 SRPRB SSH1 STK38 STXBP3 SUB1 SUCLG2 SUCO SUMF1 SUOX SUV39H1 SYAP1 SYDE1 SYNE3 SYNPO TAB2 TALDO1 TBC1D22A TBCA TBCD TBK1 TBL1X TCP1 TELO2 TGM2 TGM3 THAP4 THBD TIGAR TIMM10 TIMM8B TK1 TLK1 TM4SF4 TMBIM1 TMCO1 TMCO4 TMEM101 TMEM171 TMEM237 TMEM259 TNFRSF10B TNPO1 TNPO2 TNPO3 TOR4A TP53RK TPM1 TPM3 TPM4 TRAP1 TRIP13 TRIP6 TRMT10C TRMT112 TRPS1 TSLIG3C TSN TSPAN8 TSR3 TTC27 TTC4 TTI1 TUBGCP2 TUBGCP4 TWF2 TXN2 TXNDC12 TXNDC9 TYMS UBE2C UBE2D1 UBE2E2 UBE2W UBL5 UBLCP1 UBR3 UBXN2B UCHL3 UCKL1 UMPS UNC13D UNC45A UQCRB UQCRHL URB2 URM1 VBP1 VPS16 VPS33A VPS33B VPS35 VSIR WASHC4 WASHC5 WDR6 WEE1 XAB2 XPO1 XPO4 XPO6 XPO7 XPOT YIPF3 YIPF4 YKT6 YRDC YWHAB YWHAE YWHAG YWHAH YWHAQ YWHAZ ZCCHC7 ZDHHC17 ZDHHC6 ZMAT2 ZMYND11 ZNF185 ZNF217 ZNF22 ZNF280D ZNF768 ZNHIT2 ZSCAN26 ZW10 ZWILCH
